Paper: PMC10537904
Gene lists read by software from the paper's tables and supplementary files (Rummagene). Names were converted to human gene symbols, whatever the organism studied; row order is not kept.

Column: pharmaceuticals-16-01286.nxml--ILs_Regulated
Caption: Kondo et al. [52], and those most relevant to inflammatory arthritis are outlined in **Table 1**  Cytokines regulated by p38-MAPK, their role in inflammation and some of the common drugs for these cytokine targets in inflammatory arthritisIL-1s, IL-1βIL-2IL-3IL-6IL-8IL-12IL-17IL-18IL-23p19
Genes (6): IL2, IL23A, IL3, IL18, IL6, IL17A
